Source: Rummagene, which extracts columns of genes from supplementary tables. Genes are given as human symbols even where the study used another organism, and not in the table's order.

Genes (154): ABAT ABCD4 ALDH8A1 ANXA3 ANXA6 AOX1 ARFRP1 ARHGEF2 ARPP19 ASPDH ATF3 AZI2 B3GNT3 BIN3 BMERB1 BRI3BP BRINP3 BTBD3 C5 C8orf58 CACNA2D4 CCAR2 CCL25 CDK13 CDKN2B CILP2 CNOT12 COPS2 CRTAP CRYGS DAB2IP DCP2 DGUOK DIMT1 DIPK1B DKK1 DNAJB11 DNM2 DRD2 EGR3 EIF3H F2RL2 FAM90A1 FBXO42 FES FOXK1 GALK2 GLB1 GOLGA7 GRAMD2B HAPLN4 HM13 HSD17B7 INSL3 IPO11 ITGB6 KCTD11 KHDC1 KHDC4 KIF2A KLHL25 KRT14 KRT16 KRT17 KRT72 KRT73 KRT9 LARP6 LEO1 LHFPL7 LRRC3B LRRC4B LYSMD2 MCTS2 MEI4 MGME1 MMP9 MRPL15 MTMR9 MYH3 NANOGNB NDUFA13 NDUFS5 NEIL2 NOC3L NSUN5 NUAK1 NUCB2 OR5AC2 OR5B17 OR5H1 OR5H15 OR6S1 OR9G4 PDGFRL PDLIM2 PLCE1 PLPBP PLPP7 PNPLA6 PNPO PPFIA4 PROKR1 PTK7 PXDC1 QTRT1 REM1 RIT1 RPSA RTEL1 RXFP4 SGK1 SHOX2 SIX4 SLC16A8 SLC25A3 SLC25A38 SLC28A3 SLC35G5 SLC4A2 SLFN12L SNX5 SORD SP2 SRF STMN3 SYK TBCCD1 THUMPD2 TM6SF2 TMOD2 TMOD3 TNFRSF6B TOR1B TRIM71 TSSK6 UBE2U UBL3 UGT2B15 URGCP-MRPS24 USP10 WIPF2 YJEFN3 ZBTB26 ZGPAT ZNF354A ZNF430 ZNF431 ZNF527 ZNF569 ZNF570 ZNF714 ZNF793 ZNF875
Column: 41380_2022_1909_MOESM5_ESM.xlsx-VEGAS_P_0_01_n_208-Supplementary_Table_3_Result_of_the_gene-based_VEGAS_analysis_for_the_PGBD_VA_study

Genes (100): ACSS1 ACTA2 ACTG2 ADAT2 AGAP6 AGBL4 AMIGO1 ARPC4-TTLL3 ATG13 B4GALT6 BPNT1 C22orf23 C6orf47 CALCOCO1 CCDC61 CCNB3 CCNE2 CD248 CENPM CEP72 CHAC2 CRCP CTRL DCAKD DKK2 EAPP EMC7 ENPP5 ESPL1 F3 FAM47E-STBD1 FANCA FEZF1 FHL3 FRAT1 FRAT2 FSCN2 FUOM GABRG3 H1-2 H2BC21 H2BC5 HAUS8 HJURP IRAK2 KCNC2 KISS1R LAMC3 LPIN3 LUC7L2 MASTL NAGPA NAGS NAIF1 NFYC NPIPB11 P2RX6 PCDHA6 PCDHB8 PET117 PHOSPHO2 PIMREG PKMYT1 PLCXD1 PNMA6A PNPLA7 POC1B-GALNT4 POLE2 RAB43 RD3 REEP4 RGPD1 RILP SCLT1 SDSL SERPINE1 SKA3 SLC18A1 SLC25A26 SPDYE2 SUMO3 TAF4B TCP11L2 TCTA TM6SF2 TMEM86A TPM1 TSPAN31 TVP23C TYW3 UBALD2 UBE2H WDR90 XKR6 ZC3HAV1 ZNF284 ZNF707 ZNF740 ZNG1E ZSWIM9
Column: 41380_2022_1909_MOESM6_ESM.xlsx-within-group-Unnamed_1

Genes (100): ACSS1 ACTA2 ACTG2 ADAT2 AGAP4 AGBL4 AMIGO1 ARPC4 ATG13 B4GALT6 BPNT1 C22orf23 C6orf47 CALCOCO1 CCDC61 CCNB3 CCNE2 CD248 CENPM CEP72 CHAC2 CRCP CTRL DCAKD DKK2 EAPP EMC7 ENPP5 ESPL1 F3 FAM47E-STBD1 FANCA FEZF1 FHL3 FRAT1 FRAT2 FSCN2 FUOM GABRG3 H1-2 H2BC21 H2BC5 HAUS8 HJURP IRAK2 KCNC2 KISS1R LAMC3 LPIN3 LUC7L2 MASTL NAGPA NAGS NAIF1 NFYC NPIPB11 P2RX6 PCDHA6 PCDHB8 PET117 PHOSPHO2 PIMREG PKMYT1 PLCXD1 PNMA6A PNPLA7 POC1B-GALNT4 POLE2 RAB43 RD3 REEP4 RGPD1 RILP SCLT1 SDSL SERPINE1 SKA3 SLC18A1 SLC25A26 SPDYE2 SUMO3 TAF4B TCP11L2 TCTA TM6SF2 TMEM86A TPM1 TSPAN31 TVP23C TYW3 UBALD2 UBE2H WDR90 XKR6 ZC3HAV1 ZNF284 ZNF707 ZNF740 ZNG1E ZSWIM9
Column: 41380_2022_1909_MOESM6_ESM.xlsx-within-group-Unnamed_2

Genes (1431): AAAS AARSD1 AASS ABCA1 ABCC6 ABHD18 ABI2 ABL2 ACADSB ACOT7 ACTN4 ACTR2 ACVR2B ADAM10 ADAM9 ADGRL3 ADPRS AEBP2 AFF4 AGAP6 AGBL4 AGER AGGF1 AGL AGPS AGTPBP1 AHCTF1 AHI1 AHSA1 AIFM1 AKAP11 AKAP13 AKAP6 AKT3 ALDH6A1 ALG10 ALMS1 ANAPC11 ANAPC15 ANK2 ANKFY1 ANKHD1 ANKRD17 ANKRD26 ANKRD39 ANKRD50 ANTKMT ANTXR1 AP1S1 AP2S1 AP4E1 APAF1 APC APEX1 APPBP2 AQR ARF5 ARFGEF1 ARFIP2 ARHGAP21 ARHGAP35 ARHGAP5 ARHGEF12 ARID1B ARID2 ARID4A ARID4B ARL2 ARL3 ARL5B ARL6IP4 ARMC1 ARMC6 ARMH4 ARPC1A ARPC3 ARPC4-TTLL3 ASCC3 ASH1L ASNS ASXL2 ASXL3 ATAD2B ATF4 ATF7IP ATG16L1 ATG2B ATM ATP11B ATP11C ATP13A3 ATP1B3 ATP5F1D ATP5F1E ATP5MC1 ATP5MC2 ATP5MC3 ATP5MF ATP5MG ATP5MJ ATP5MK ATP5PB ATP5PD ATP5PF ATP5PO ATP6V0B ATP6V0C ATP6V1E1 ATP6V1F ATRN ATRX ATXN7 AUP1 AURKAIP1 B4GALT6 BACH1 BAG4 BANF1 BAX BAZ1B BAZ2B BBX BCL2 BCL7B BCLAF1 BEST1 BEX3 BICDL1 BIRC6 BIVM-ERCC5 BLOC1S5 BLTP3B BLZF1 BMPR2 BNIP3L BOD1L1 BOLA3 BORCS8 BPGM BPTF BRCC3 BRI3 BRINP3 BRK1 BROX BUD31 C1QBP C1orf122 C1orf50 C1orf52 C20orf96 C2CD3 C5orf24 C6orf62 C8orf33 CACUL1 CALD1 CAMK2D CAMSAP2 CAND1 CARD19 CARF CARNMT1 CARS1 CASP8 CBX5 CBY1 CCDC124 CCDC13 CCDC134 CCDC15 CCDC167 CCDC171 CCDC186 CCDC191 CCDC51 CCDC6 CCDC82 CCP110 CD63 CDC26 CDC42BPA CDC5L CDH2 CDK12 CDK4 CDK5RAP1 CEBPA CEBPZ CECR2 CENPX CEP104 CEP128 CEP170 CEP57 CEP97 CFAP20 CFDP1 CFL1 CHCHD1 CHCHD4 CHCHD6 CHD1 CHD6 CHD7 CHD9 CHML CHMP4B CHST6 CHST9 CILK1 CIPC CKMT1B CLCN3 CLIP1 CLN3 CLPB CLTA CLTB CLTC CNOT1 CNOT6 CNOT6L CNPY2 COA8 COL12A1 COMMD4 COMMD6 COMMD7 COMMD9 COMTD1 COPRS COPS2 COPS3 COPS5 COPS6 COPS7A COPS7B COPS9 COQ6 COX16 COX17 COX4I1 COX5A COX5B COX6A1 COX6B1 COX6B2 COX6C COX7A2 COX7B COX7C COX8A COXFA4 CPD CPLANE1 CPNE3 CPSF2 CRBN CREB1 CREBBP CREBRF CRISPLD1 CRLF1 CRNKL1 CSNK1G3 CSNK2B CSRNP3 CTR9 CUEDC2 CUL4B CUL5 CUTA CUX1 CWC22 CXADR CYB5A CYC1 CYP4V2 DAXX DAZAP1 DBI DCAF16 DCBLD2 DCC DCTN3 DDR2 DDX39A DDX6 DEAF1 DEK DENND4A DENND4C DENND5B DEXI DGUOK DHRS12 DHRS7B DIABLO DICER1 DIS3 DLG1 DMXL2 DNAJB14 DNAJC10 DNAJC16 DNAJC21 DNAJC8 DNLZ DNM1L DOCK5 DOCK7 DPAGT1 DPH7 DPM2 DPY19L3 DPY19L4 DPY30 DPYSL2 DRAP1 DRG1 DTNBP1 DUSP12 DUSP19 DUSP28 DYNLL1 DYNLRB1 DYNLT1 DZIP1 ECHS1 EDF1 EEA1 EEF1AKMT3 EEF2K EEIG2 EFNA1 EFR3A EHHADH EIF1 EIF2AK2 EIF2B4 EIF2B5 EIF3A EIF4G3 EIF5A EIF5AL1 EIF5B ELMO3 ELOB ELOC ELP5 EMC4 EMC6 EMC8 EMD EMSY ENAH ENHO ENTPD7 EP300 EPB41L5 EPG5 EPHX1 EPM2AIP1 EPRS1 EPS15 EPS8L2 ERAL1 ERBB4 ERBIN ERGIC2 ERH ESAM ESCO1 ESS2 ETAA1 ETNK1 EVI5 EXOC5 F12 F8 FAAH FAAP20 FAAP24 FABP5 FAM117B FAM135A FAM161A FAM162A FAM169A FAM171B FAM174C FAM184A FAM241B FAR1 FAS FAT3 FAT4 FAU FBXL13 FBXL15 FBXO30 FBXO38 FBXW8 FCHO2 FEM1B FER FGD6 FGF2 FGF9 FHIT FKBP1A FLAD1 FLNA FLNB FMNL2 FMR1 FNDC3A FNDC3B FOXK1 FRAT1 FRS2 FRYL FTH1 FXR2 FZD3 G2E3 GABARAP GABPA GALE GALNS GAPDH GAPVD1 GCC2 GEMIN6 GEMIN7 GET3 GFPT1 GLG1 GLOD4 GMFB GNA13 GNB4 GNL3L GOLGA4 GOLGB1 GOLIM4 GOLM2 GON4L GPC6 GPS2 GSK3A GSTA4 GSTZ1 GTF2A2 GTF3A GTPBP10 H2BC18 H3C14 H3C15 H4C11 H6PD HAUS7 HAX1 HBEGF HBP1 HCCS HEATR5A HECA HECTD1 HELZ HERC1 HIF1A HIGD2A HINT1 HIPK1 HIPK2 HIVEP1 HLTF HMBS HMOX2 HNMT HOMER1 HOOK3 HPDL HRAS HRH1 HSBP1 HSD11B1L HSPA13 HSPH1 HTD2 HYAL1 HYAL3 HYCC2 IBTK ICE1 ICE2 IDH3B IDH3G IFI27 IFT54 IGF1R IGFBP6 IGSF9B IL6ST INAFM1 INSR INTS1 INTS2 INTS9 INTU IPO7 IPPK IQGAP1 IREB2 IRS2 ITGAE ITGAV ITGB1 ITPRID2 ITSN1 JAGN1 JAZF1 JMJD1C JMY JPT1 JTB KANSL1L KAT6A KAT6B KBTBD8 KCNIP2 KCNQ4 KDM3A KDM5A KGD4 KHK KIAA0586 KIAA1958 KIF1B KIF21A KIF2A KIF3A KIF5B KLF12 KLHL15 KLHL24 KLHL27 KLLN KMT2A KMT2C KMT2E KPNA3 KPNA4 KPNA5 KRT10 KRTCAP2 KTI12 KTN1 KXD1 LAG3 LAGE3 LAMTOR1 LAMTOR2 LAMTOR5 LATS2 LBHD1 LCA5 LCOR LDHB LEMD3 LHFPL3 LIG4 LIMS1 LIMS2 LMAN1 LMBR1 LMLN LRCH2 LRP6 LRPPRC LRRC26 LRRCC1 LRRIQ1 LSM1 LSM2 LSM3 LSM4 LTN1 LY6G5B LY6G5C LYRM7 MAD2L1BP MAD2L2 MADCAM1 MALT1 MAML2 MAN1A2 MANEA MAP1B MAP2 MAP3K1 MAP3K2 MAP4K3 MAP4K5 MAP7D3 MAP9 MARCHF7 MARCKSL1 MARF1 MATR3 MAVS MBD2 MBD5 MBNL2 MCM8 MCMDC2 MCTS1 MDH1 MDH2 MDM2 MED1 MED10 MED13 MED13L MED31 MED9 METTL17 METTL23 METTL26 METTL5 MGA MGST3 MIA2 MIA3 MIB1 MICOS10 MICU3 MID1 MIEN1 MIER3 MIGA1 MITD1 MKKS MKLN1 MLEC MLF2 MMAB MMP16 MOB1B MPDZ MPHOSPH10 MPV17 MRPL10 MRPL11 MRPL20 MRPL21 MRPL23 MRPL32 MRPL34 MRPL36 MRPL39 MRPL41 MRPL48 MRPL51 MRPL54 MRPS11 MRPS18B MRPS26 MRTFB MSANTD1 MSH2 MSH3 MST1R MTDH MTF1 MTFR1L MTPAP MTX1 MTX3 MYDGF MYG1 MYH10 MYL6B MYO6 MYO9A N4BP2 N4BP2L2 NAA10 NAA30 NABP2 NBN NCKAP1 NCOA2 NCOA3 NCOR1 NDUFA1 NDUFA11 NDUFA12 NDUFA2 NDUFA3 NDUFA6 NDUFA7 NDUFA8 NDUFAB1 NDUFAF8 NDUFB1 NDUFB11 NDUFB2 NDUFB3 NDUFB4 NDUFB6 NDUFB8 NDUFB9 NDUFS3 NDUFS5 NDUFS6 NDUFV2 NDUFV3 NEDD8 NF1 NFAT5 NFATC2 NHLRC2 NHLRC3 NICOL1 NIN NIPBL NLGN4X NLGN4Y NME1 NOP10 NOP56 NOPCHAP1 NPAT NPHP3 NPIPB15 NR1D2 NR3C1 NRIP1 NSD3 NTAN1 NTHL1 NTMT1 NUDC NUDT17 NUFIP2 NUP85 NUTF2 OAZ1 OAZ2 ODR4 OPA1 ORMDL2 OSBPL8 OST4 OTUB1 OTUD1 OTUD6B OXR1 OXSR1 PA2G4 PABPC1L2A PAK2 PALLD PARK7 PAWR PAXX PBRM1 PBX4 PCBP1 PCDHA7 PCF11 PCM1 PCMTD1 PCMTD2 PCNT PCNX1 PDCD4 PDCD5 PDCD6IP PDE10A PDE12 PDE3A PDE3B PDE4D PDE8B PDRG1 PDS5A PDS5B PDZD11 PDZD8 PEBP1 PEG10 PEMT PET100 PET117 PEX16 PFDN2 PFDN5 PFN1 PGAM1 PHAF1 PHF10 PHF14 PHF20L1 PHF23 PHF3 PHF5A PHF6 PHF7 PHIP PHPT1 PHTF2 PI4K2B PIAS1 PIERCE1 PIGU PIK3C2A PIKFYVE PIN1 PIP4P1 PITHD1 PJA2 PKN2 PLCB1 PLD6 PLEKHA5 PLEKHG1 PLEKHJ1 PLEKHM3 PLK3 POFUT4 POLK POLR1C POLR1D POLR2E POLR2G POLR2I POMK POP4 POP5 POP7 PPIA PPIG PPM1A PPM1L PPP1R12A PPP1R14B PPP1R7 PPP1R9A PPP2R3A PPP2R5E PPP3CA PPP6R3 PRADC1 PRDX1 PRDX2 PRDX5 PRELID1 PRELID3A PREPL PRKAA1 PRKAA2 PRKDC PRPF40A PRR13 PRR19 PRRC2C PSENEN PSIP1 PSMA1 PSMA5 PSMA6 PSMA7 PSMB1 PSMB10 PSMB2 PSMB5 PSMB7 PSMC2 PSMC5 PSMD4 PSMD8 PSME2 PSMG2 PSTK PTAR1 PTCH2 PTGES3L PTMS PTPMT1 PTPN11 PTPN13 PTPN4 PTPRR PTS PUM1 PUM2 PURB PYGO1 PYM1 PYROXD1 QSER1 R3HDM4 RAB27A RAB27B RAB3GAP2 RAB5A RAB7A RAB8B RABEP1 RABGAP1 RAC3 RAD21 RAD23A RAD50 RAF1 RAI14 RALBP1 RALGAPB RALGPS2 RALY RAN RANBP1 RANBP2 RANGRF RAPH1 RASA1 RASSF1 RASSF8 RB1 RB1CC1 RBBP8 RBM26 RBM27 RBPJ RBX1 RC3H1 RC3H2 RDX REEP3 REL RELL1 RER1 RFX3 RFX7 RGPD6 RGS9 RHEB RHOBTB3 RICTOR RIMOC1 RIT2 RLIM RMND5A RNF19A RNF20 RNF5 RNF7 RNMT RO60 ROBO1 ROCK1 ROCK2 RP9 RPAIN RPAP3 RPGR RPL10 RPL11 RPL15 RPL18 RPL18A RPL19 RPL21 RPL24 RPL27 RPL28 RPL29 RPL30 RPL32 RPL34 RPL35 RPL35A RPL36 RPL36A RPL36A-HNRNPH2 RPL36AL RPL37 RPL37A RPL38 RPL39 RPL41 RPL8 RPLP2 RPP21 RPRD2 RPS10 RPS11 RPS12 RPS13 RPS15 RPS16 RPS19 RPS19BP1 RPS2 RPS21 RPS23 RPS25 RPS26 RPS27A RPS27L RPS29 RPS4X RPS5 RPS6KA5 RPS6KB1 RPSA RRAGA RRP36 RSF1 SACS SAMTOR SARS1 SASH1 SBNO1 SCAF11 SCAMP1 SCRN3 SCYL2 SDAD1 SDF2 SDHAF1 SDHB SDHC SEC24A SEC24B SEC61B SEC61G SEC62 SECISBP2L SEL1L SELENOW SEMA5A SENP6 SENP7 SEPSECS SEPTIN7 SERPINE1 SETD2 SETD5 SETX SF3B4 SH3BGRL3 SHPRH SHROOM3 SIK2 SIRT7 SKIC3 SLAIN2 SLC12A6 SLC25A18 SLC25A28 SLC25A34 SLC25A36 SLC25A46 SLC25A5 SLC25A51 SLC30A9 SLC35A3 SLC35B1 SLC35F4 SLC39A10 SLC39A6 SLC5A3 SLIRP SLK SLMAP SLX4 SLX4IP SMAD4 SMAD5 SMAP2 SMARCA1 SMARCA5 SMARCAD1 SMC1A SMC2 SMC3 SMC5 SMC6 SMCHD1 SMDT1 SMG1 SMIM29 SNAPC2 SNCG SNF8 SNRPB SNRPC SNRPD2 SNRPF SNRPG SNTB1 SNTG1 SNU13 SNX11 SNX13 SOCS6 SON SOS1 SOX15 SP4 SPAG9 SPAST SPATA33 SPEN SPG11 SPIN4 SPIRE2 SREK1 SREK1IP1 SRI SRP14 SRRM2 SS18L2 SSBP1 SSBP2 SSR2 SSU72 STAG1 STAG2 STK38L STMN1 STMN4 STON1 STOX2 STRADA STRN STUB1 STX10 STX17 STXBP3 STXBP4 STXBP5 SUCO SUMO2 SUMO3 SUPT4H1 SURF2 SVBP SWT1 TAF1 TAF10 TAF6L TAF8 TAGLN TALDO1 TAOK1 TASOR TASOR2 TAX1BP1 TBC1D15 TBC1D23 TBC1D5 TBCA TBCB TBCK TCAF1 TCF4 TCP11L2 TEAD1 TENM3 TENT2 TERF1 TET1 TET2 TEX9 TFDP2 TGFBR1 THAP2 THAP5 THAP7 THBS1 THOC2 THUMPD1 TIAM1 TIMM10 TIMM13 TIMM21 TIMM8B TLE6 TLK1 TLN1 TM6SF1 TM9SF3 TMA7 TMED5 TMED7 TMEFF1 TMEM106B TMEM11 TMEM126A TMEM131 TMEM147 TMEM14A TMEM14B TMEM160 TMEM170B TMEM177 TMEM186 TMEM208 TMEM219 TMEM222 TMEM245 TMEM258 TMEM47 TMEM79 TMF1 TMSB10 TMSB15A TMSB4X TMTC3 TMX3 TNKS TNKS2 TNPO1 TNRC6B TNRC6C TOGARAM1 TOMM6 TOP2B TOPORS TOR4A TP53BP1 TPI1 TPR TRAF3IP2 TRAPPC2B TRAPPC2L TRAPPC3 TRAPPC8 TRIM2 TRIM23 TRIM33 TRIM44 TRIP12 TRIR TRMT112 TRNAU1AP TRPM7 TRPS1 TSHZ2 TTBK2 TTC21B TTC28 TTC3 TUBA1A TUBA1B TUBG1 TUSC2 TUT4 TUT7 TWF1 TWSG1 TXN TXNL4A U2AF1 U2AF1L4 U2SURP UBA52 UBA6 UBAC1 UBE2H UBE2I UBE2J2 UBE2L3 UBE2M UBE2Q1 UBE4A UBL5 UBN2 UBR3 UBR5 UBXN7 UCHL1 UFD1 UFL1 UGGT1 UHMK1 UPF2 UPF3B UPRT UQCC1 UQCC2 UQCR10 UQCR11 UQCRFS1 UQCRH UQCRQ USB1 USF3 USO1 USP1 USP15 USP34 USP38 USP47 USP8 USP9X UTRN UTY VAMP2 VCL VCPIP1 VDAC1 VDAC2 VDAC3 VMA21 VPS13B VPS13D VPS25 VPS36 VPS72 WAPL WASL WDFY1 WDR11 WDR26 WDR31 WDR83OS WNK1 WNK3 WWC1 WWC2 XIAP XYLT1 YBEY YBX1 YDJC YES1 YIPF4 YJU2B YLPM1 YRDC YTHDF3 ZBED6 ZBTB10 ZBTB11 ZBTB33 ZBTB41 ZBTB45 ZC3H12C ZC3H13 ZC3H14 ZC3H15 ZC3H6 ZCCHC14 ZDBF2 ZDHHC4 ZEB1 ZFAND2A ZFC3H1 ZFHX3 ZFHX4 ZFP14 ZFP30 ZFR ZFY ZFYVE16 ZFYVE28 ZKSCAN1 ZKSCAN2 ZMAT2 ZMYM2 ZMYM4 ZMYND19 ZNF100 ZNF107 ZNF112 ZNF146 ZNF148 ZNF160 ZNF175 ZNF181 ZNF197 ZNF24 ZNF254 ZNF260 ZNF268 ZNF280C ZNF286A ZNF292 ZNF32 ZNF322 ZNF33B ZNF397 ZNF407 ZNF426 ZNF444 ZNF445 ZNF462 ZNF480 ZNF507 ZNF510 ZNF530 ZNF557 ZNF569 ZNF573 ZNF605 ZNF615 ZNF624 ZNF638 ZNF644 ZNF678 ZNF692 ZNF699 ZNF70 ZNF704 ZNF711 ZNF737 ZNF770 ZNF778 ZNF805 ZNF92 ZNG1F ZNHIT1 ZSWIM6 ZYG11B
Column: 41380_2022_1909_MOESM6_ESM.xlsx-within-group-Unnamed_12

Genes (1437): AAAS AARSD1 AASS ABCA1 ABCC6 ABHD18 ABI2 ABL2 ACADSB ACOT7 ACTN4 ACTR2 ACVR2B ADAM10 ADAM9 ADGRL3 ADPRS AEBP2 AFF4 AGAP4 AGBL4 AGER AGGF1 AGL AGPS AGTPBP1 AHCTF1 AHI1 AHSA1 AIFM1 AKAP11 AKAP13 AKAP6 AKT3 ALDH6A1 ALG10 ALMS1 ANAPC11 ANAPC15 ANK2 ANKFY1 ANKHD1 ANKRD17 ANKRD26 ANKRD39 ANKRD50 ANTKMT ANTXR1 AP1S1 AP2S1 AP4E1 APAF1 APC APEX1 APPBP2 AQR ARF5 ARFGEF1 ARFIP2 ARHGAP21 ARHGAP35 ARHGAP5 ARHGEF12 ARID1B ARID2 ARID4A ARID4B ARL2 ARL3 ARL5B ARL6IP4 ARMC1 ARMC6 ARMH4 ARPC1A ARPC3 ARPC4 ASCC3 ASH1L ASNS ASXL2 ASXL3 ATAD2B ATF4 ATF7IP ATG16L1 ATG2B ATM ATP11B ATP11C ATP13A3 ATP1B3 ATP5F1D ATP5F1E ATP5MC1 ATP5MC2 ATP5MC3 ATP5MF ATP5MG ATP5MJ ATP5MK ATP5PB ATP5PD ATP5PF ATP5PO ATP6V0B ATP6V0C ATP6V1E1 ATP6V1F ATRN ATRX ATXN7 AUP1 AURKAIP1 B4GALT6 BACH1 BAG4 BANF1 BAX BAZ1B BAZ2B BBX BCL2 BCL7B BCLAF1 BEST1 BEX3 BICDL1 BIRC6 BIVM-ERCC5 BLOC1S5 BLTP3B BLZF1 BMPR2 BNIP3L BOD1L1 BOLA3 BORCS8 BPGM BPTF BRCC3 BRI3 BRINP3 BRK1 BROX BUD31 C1QBP C1orf122 C1orf50 C1orf52 C20orf96 C2CD3 C5orf24 C6orf62 C8orf33 CACUL1 CALD1 CAMK2D CAMSAP2 CAND1 CARD19 CARF CARNMT1 CARS1 CASP8 CBX5 CBY1 CCDC124 CCDC13 CCDC134 CCDC15 CCDC167 CCDC171 CCDC186 CCDC191 CCDC51 CCDC6 CCDC82 CCP110 CD63 CDC26 CDC42BPA CDC5L CDH2 CDK12 CDK4 CDK5RAP1 CEBPA CEBPZ CECR2 CENPX CEP104 CEP128 CEP170 CEP57 CEP97 CFAP20 CFDP1 CFL1 CHCHD1 CHCHD4 CHCHD6 CHD1 CHD6 CHD7 CHD9 CHML CHMP4B CHST6 CHST9 CILK1 CIPC CKMT1B CLCN3 CLIP1 CLN3 CLPB CLTA CLTB CLTC CNOT1 CNOT6 CNOT6L CNPY2 COA8 COL12A1 COMMD4 COMMD6 COMMD7 COMMD9 COMTD1 COPRS COPS2 COPS3 COPS5 COPS6 COPS7A COPS7B COPS9 COQ6 COX16 COX17 COX4I1 COX5A COX5B COX6A1 COX6B1 COX6B2 COX6C COX7A2 COX7B COX7C COX8A COXFA4 CPD CPLANE1 CPNE3 CPSF2 CRBN CREB1 CREBBP CREBRF CRISPLD1 CRLF1 CRNKL1 CSNK1G3 CSNK2B CSRNP3 CTR9 CUEDC2 CUL4B CUL5 CUTA CUX1 CWC22 CXADR CYB5A CYC1 CYP4V2 DAXX DAZAP1 DBI DCAF16 DCBLD2 DCC DCTN3 DDR2 DDX39A DDX6 DEAF1 DEK DENND4A DENND4C DENND5B DEXI DGUOK DHRS12 DHRS7B DIABLO DICER1 DIS3 DLG1 DMXL2 DNAJB14 DNAJC10 DNAJC16 DNAJC21 DNAJC8 DNLZ DNM1L DOCK5 DOCK7 DPAGT1 DPH7 DPM2 DPY19L3 DPY19L4 DPY30 DPYSL2 DRAP1 DRG1 DTNBP1 DUSP12 DUSP19 DUSP28 DYNLL1 DYNLRB1 DYNLT1 DZIP1 ECHS1 EDF1 EEA1 EEF1AKMT3 EEF2K EEIG2 EFNA1 EFR3A EHHADH EIF1 EIF2AK2 EIF2B4 EIF2B5 EIF3A EIF4G3 EIF5A EIF5AL1 EIF5B ELMO3 ELOB ELOC ELP5 EMC4 EMC6 EMC8 EMD EMSY ENAH ENHO ENTPD7 EP300 EPB41L5 EPG5 EPHX1 EPM2AIP1 EPRS1 EPS15 EPS8L2 ERAL1 ERBB4 ERBIN ERGIC2 ERH ESAM ESCO1 ESS2 ETAA1 ETNK1 EVI5 EXOC5 F12 F8 FAAH FAAP20 FAAP24 FABP5 FAM117B FAM135A FAM161A FAM162A FAM169A FAM171B FAM174C FAM184A FAM241B FAR1 FAS FAT3 FAT4 FAU FBXL13 FBXL15 FBXO30 FBXO38 FBXW8 FCHO2 FEM1B FER FGD6 FGF2 FGF9 FHIT FKBP1A FLAD1 FLNA FLNB FMNL2 FMR1 FNDC3A FNDC3B FOXK1 FRAT1 FRS2 FRYL FTH1 FXR2 FZD3 G2E3 GABARAP GABPA GALE GALNS GAPDH GAPVD1 GCC2 GEMIN6 GEMIN7 GET3 GFPT1 GLG1 GLOD4 GMFB GNA13 GNB4 GNL3L GOLGA4 GOLGB1 GOLIM4 GOLM2 GON4L GPC6 GPR21 GPS2 GSK3A GSTA4 GSTZ1 GTF2A2 GTF3A GTPBP10 H2BC18 H3C14 H3C15 H4C11 H6PD HAUS7 HAX1 HBEGF HBP1 HCCS HEATR5A HECA HECTD1 HELZ HERC1 HIF1A HIGD2A HINT1 HIPK1 HIPK2 HIVEP1 HLTF HMBS HMOX2 HNMT HOMER1 HOOK3 HPDL HRAS HRH1 HSBP1 HSD11B1L HSPA13 HSPH1 HYAL1 HYAL3 HYCC2 IBTK ICE1 ICE2 IDH3B IDH3G IFI27 IFT54 IGF1R IGFBP6 IGSF9B IL6ST INAFM1 INSR INTS1 INTS2 INTS9 INTU IPO7 IPPK IQGAP1 IREB2 IRS2 ITGAE ITGAV ITGB1 ITPRID2 ITSN1 JAGN1 JAZF1 JMJD1C JMY JPT1 JTB KANSL1L KAT6A KAT6B KBTBD8 KCNIP2 KCNQ4 KDM3A KDM5A KGD4 KHK KIAA0586 KIAA1958 KIF1B KIF21A KIF2A KIF3A KIF5B KLF12 KLHL15 KLHL24 KLHL27 KLLN KMT2A KMT2C KMT2E KPNA3 KPNA4 KPNA5 KRT10 KRTCAP2 KTI12 KTN1 KXD1 LAG3 LAGE3 LAMTOR1 LAMTOR2 LAMTOR5 LATS2 LBHD1 LCA5 LCOR LDHB LEMD3 LHFPL3 LIG4 LIMS1 LIMS2 LMAN1 LMBR1 LMLN LRCH2 LRP6 LRPPRC LRRC26 LRRCC1 LRRIQ1 LSM1 LSM2 LSM3 LSM4 LTN1 LY6G5B LY6G5C LYRM7 MAD2L1BP MAD2L2 MADCAM1 MALT1 MAML2 MAN1A2 MANEA MAP1B MAP2 MAP3K1 MAP3K2 MAP4K3 MAP4K5 MAP7D3 MAP9 MARCKSL1 MARF1 MATR3 MAVS MBD2 MBD5 MBNL2 MCM8 MCMDC2 MCTS1 MDH1 MDH2 MDM2 MED1 MED10 MED13 MED13L MED31 MED9 MEF2B METTL17 METTL23 METTL26 METTL5 MGA MGST3 MIA2 MIA3 MIB1 MICOS10 MICU3 MID1 MIEN1 MIER3 MIGA1 MITD1 MKKS MKLN1 MLEC MLF2 MMAB MMP16 MOB1B MPDZ MPHOSPH10 MPV17 MRPL10 MRPL11 MRPL20 MRPL21 MRPL23 MRPL32 MRPL34 MRPL36 MRPL39 MRPL41 MRPL48 MRPL51 MRPL54 MRPS11 MRPS18B MRPS26 MRTFB MSANTD1 MSH2 MSH3 MST1R MT-ATP6 MT-CO2 MT-CO3 MT-ND1 MT-ND2 MT-ND3 MTDH MTF1 MTFR1L MTPAP MTX1 MTX3 MYDGF MYG1 MYH10 MYL6B MYO6 MYO9A N4BP2 N4BP2L2 NAA10 NAA30 NABP2 NBN NCKAP1 NCOA2 NCOA3 NCOR1 NDST2 NDUFA1 NDUFA11 NDUFA12 NDUFA2 NDUFA3 NDUFA6 NDUFA7 NDUFA8 NDUFAB1 NDUFAF8 NDUFB1 NDUFB11 NDUFB2 NDUFB3 NDUFB4 NDUFB6 NDUFB8 NDUFB9 NDUFS3 NDUFS5 NDUFS6 NDUFV2 NDUFV3 NEDD8 NF1 NFAT5 NFATC2 NHLRC2 NHLRC3 NICOL1 NIN NIPBL NLGN4X NLGN4Y NME1 NOP10 NOP56 NOPCHAP1 NPAT NPHP3 NPIPB15 NR1D2 NR3C1 NRIP1 NSD3 NTAN1 NTHL1 NTMT1 NUDC NUDT17 NUFIP2 NUP85 NUTF2 OAZ1 OAZ2 ODR4 OPA1 ORMDL2 OSBPL8 OST4 OTUB1 OTUD1 OTUD6B OXR1 OXSR1 PA2G4 PABPC1L2A PAK2 PALLD PARK7 PAWR PAXX PBRM1 PBX4 PCBP1 PCDHA7 PCF11 PCM1 PCMTD1 PCMTD2 PCNT PCNX1 PDCD4 PDCD5 PDCD6IP PDE10A PDE12 PDE3A PDE3B PDE4D PDE8B PDRG1 PDS5A PDS5B PDZD11 PDZD8 PEBP1 PEG10 PEMT PET100 PET117 PEX16 PFDN2 PFDN5 PFN1 PGAM1 PGBD3 PHAF1 PHF10 PHF14 PHF20L1 PHF23 PHF3 PHF5A PHF6 PHF7 PHIP PHPT1 PHTF2 PI4K2B PIAS1 PIERCE1 PIGU PIK3C2A PIKFYVE PIN1 PIP4P1 PITHD1 PJA2 PKN2 PLCB1 PLD6 PLEKHA5 PLEKHG1 PLEKHJ1 PLEKHM3 PLK3 POFUT4 POLK POLR1C POLR1D POLR2E POLR2G POLR2I POMK POP4 POP5 POP7 PPIA PPIG PPM1A PPM1L PPP1R12A PPP1R14B PPP1R7 PPP1R9A PPP2R3A PPP2R5E PPP3CA PPP6R3 PRADC1 PRDX1 PRDX2 PRDX5 PRELID1 PRELID3A PREPL PRKAA1 PRKAA2 PRKDC PRPF40A PRR13 PRR19 PRRC2C PSENEN PSIP1 PSMA1 PSMA5 PSMA6 PSMA7 PSMB1 PSMB10 PSMB2 PSMB5 PSMB7 PSMC2 PSMC5 PSMD4 PSMD8 PSME2 PSMG2 PSTK PTAR1 PTCH2 PTGES3L PTMS PTPMT1 PTPN11 PTPN13 PTPN4 PTPRR PTS PUM1 PUM2 PURB PYGO1 PYM1 PYROXD1 QSER1 R3HDM4 RAB27A RAB27B RAB3GAP2 RAB5A RAB7A RAB8B RABEP1 RAC3 RAD21 RAD23A RAD50 RAF1 RAI14 RALBP1 RALGAPB RALGPS2 RALY RAN RANBP1 RANBP2 RANGRF RAPH1 RASA1 RASSF1 RASSF8 RB1 RB1CC1 RBBP8 RBM26 RBM27 RBPJ RBX1 RC3H1 RC3H2 RDX REEP3 REL RELL1 RER1 RFX3 RFX7 RGPD5 RGS9 RHEB RHOBTB3 RICTOR RIMOC1 RIT2 RLIM RMND5A RNF19A RNF20 RNF5 RNF7 RNMT RO60 ROBO1 ROCK1 ROCK2 RP9 RPAIN RPAP3 RPGR RPL10 RPL11 RPL15 RPL18 RPL18A RPL19 RPL21 RPL24 RPL27 RPL28 RPL29 RPL30 RPL32 RPL34 RPL35 RPL35A RPL36 RPL36A RPL36AL RPL37 RPL37A RPL38 RPL39 RPL41 RPL8 RPLP2 RPP21 RPRD2 RPS10 RPS11 RPS12 RPS13 RPS15 RPS16 RPS19 RPS19BP1 RPS2 RPS21 RPS23 RPS25 RPS26 RPS27A RPS27L RPS29 RPS4X RPS5 RPS6KA5 RPS6KB1 RPSA RRAGA RRP36 RSF1 SACS SAMTOR SASH1 SBNO1 SCAF11 SCAMP1 SCNM1 SCRN3 SCYL2 SDAD1 SDF2 SDHAF1 SDHB SDHC SEC24A SEC24B SEC61B SEC61G SEC62 SECISBP2L SEL1L SELENOW SEMA5A SENP6 SENP7 SEPSECS SERPINE1 SETD2 SETD5 SETX SF3B4 SH3BGRL3 SHPRH SHROOM3 SIK2 SIRT7 SKIC3 SLAIN2 SLC12A6 SLC25A18 SLC25A28 SLC25A34 SLC25A36 SLC25A46 SLC25A5 SLC25A51 SLC30A9 SLC35A3 SLC35B1 SLC35F4 SLC39A10 SLC39A6 SLC5A3 SLIRP SLK SLMAP SLX4 SLX4IP SMAD4 SMAD5 SMAP2 SMARCA1 SMARCA5 SMARCAD1 SMC1A SMC2 SMC3 SMC5 SMC6 SMCHD1 SMDT1 SMG1 SMIM29 SNAPC2 SNCG SNF8 SNRPB SNRPC SNRPD2 SNRPF SNRPG SNTB1 SNTG1 SNU13 SNX11 SNX13 SOCS6 SON SOS1 SOX15 SP4 SPAG9 SPAST SPATA33 SPEN SPG11 SPIN4 SPIRE2 SREK1 SREK1IP1 SRI SRP14 SRRM2 SS18L2 SSBP1 SSBP2 SSR2 SSU72 STAG1 STAG2 STK38L STMN1 STMN4 STON1 STOX2 STRADA STRN STUB1 STX10 STX17 STXBP3 STXBP4 STXBP5 SUCO SUMO2 SUMO3 SUPT4H1 SURF2 SVBP SWT1 TAF1 TAF10 TAF6L TAF8 TAGLN TALDO1 TAOK1 TASOR TASOR2 TAX1BP1 TBC1D15 TBC1D23 TBC1D5 TBCA TBCB TBCK TCAF1 TCF4 TCP11L2 TEAD1 TENM3 TENT2 TERF1 TET1 TET2 TEX9 TFDP2 TGFBR1 THAP2 THAP5 THAP7 THBS1 THOC2 THUMPD1 TIAM1 TIMM10 TIMM13 TIMM21 TIMM8B TLE6 TLK1 TLN1 TM6SF1 TM9SF3 TMA7 TMED5 TMED7 TMEFF1 TMEM106B TMEM11 TMEM126A TMEM131 TMEM147 TMEM14A TMEM14B TMEM160 TMEM170B TMEM177 TMEM186 TMEM208 TMEM219 TMEM222 TMEM245 TMEM258 TMEM47 TMEM79 TMF1 TMSB10 TMSB15A TMSB4X TMTC3 TMX3 TNKS TNKS2 TNPO1 TNRC6B TNRC6C TOGARAM1 TOMM6 TOP2B TOPORS TOR4A TP53BP1 TPI1 TPR TRAF3IP2 TRAPPC2B TRAPPC2L TRAPPC3 TRAPPC8 TRIM2 TRIM23 TRIM33 TRIM44 TRIP12 TRIR TRMT112 TRNAU1AP TRPM7 TRPS1 TSHZ2 TTBK2 TTC21B TTC28 TTC3 TUBA1A TUBA1B TUBG1 TUSC2 TUT4 TUT7 TWF1 TWSG1 TXN TXNL4A U2AF1 U2AF1L4 U2SURP UBA52 UBA6 UBAC1 UBE2H UBE2I UBE2J2 UBE2L3 UBE2M UBE2Q1 UBE4A UBL5 UBN2 UBR3 UBR5 UBXN7 UCHL1 UFD1 UFL1 UGGT1 UHMK1 UPF2 UPF3B UPRT UQCC1 UQCC2 UQCR10 UQCR11 UQCRFS1 UQCRH UQCRQ USB1 USF3 USO1 USP1 USP15 USP34 USP38 USP47 USP8 USP9X UTRN UTY VAMP2 VCL VCPIP1 VDAC1 VDAC2 VDAC3 VMA21 VPS13B VPS13D VPS25 VPS36 VPS72 WAPL WASL WDFY1 WDR11 WDR26 WDR31 WDR83OS WNK1 WNK3 WWC1 WWC2 XIAP XYLT1 YBEY YBX1 YDJC YES1 YIPF4 YJU2B YLPM1 YRDC YTHDF3 ZBED6 ZBTB10 ZBTB11 ZBTB33 ZBTB41 ZBTB45 ZC3H12C ZC3H13 ZC3H14 ZC3H15 ZC3H6 ZCCHC14 ZDBF2 ZDHHC4 ZEB1 ZFAND2A ZFC3H1 ZFHX3 ZFHX4 ZFP14 ZFP30 ZFP41 ZFR ZFY ZFYVE16 ZFYVE28 ZKSCAN1 ZKSCAN2 ZMAT2 ZMYM2 ZMYM4 ZMYND19 ZNF100 ZNF107 ZNF112 ZNF146 ZNF148 ZNF160 ZNF175 ZNF181 ZNF197 ZNF24 ZNF254 ZNF260 ZNF268 ZNF280C ZNF286A ZNF292 ZNF32 ZNF322 ZNF33B ZNF397 ZNF407 ZNF426 ZNF444 ZNF445 ZNF462 ZNF480 ZNF507 ZNF510 ZNF530 ZNF557 ZNF569 ZNF573 ZNF605 ZNF615 ZNF624 ZNF638 ZNF644 ZNF678 ZNF692 ZNF699 ZNF70 ZNF704 ZNF711 ZNF737 ZNF770 ZNF778 ZNF805 ZNF92 ZNG1E ZNHIT1 ZSWIM6 ZYG11B
Column: 41380_2022_1909_MOESM6_ESM.xlsx-within-group-Unnamed_13

Genes (128): ABCC6 ABTB1 ACAA1 ACOX2 AKR7A3 ALDH3B1 ANGPTL4 ANKRD36C ARPP19 ATG5 B3GALT6 B4GALT7 C1D C1GALT1C1 C1orf162 C6orf47 CALHM2 CCDC159 CCNC CCPG1 CCT8 CFAP298-TCP10L CFAP54 CHAT CKLF COQ8A COX11 CSNK2A3 CTF1 CTRL CTSD DERL3 DEXI DPYD DR1 DYNC1LI1 ENTREP1 FADD FAM184A FAR2 FBXL6 FBXO25 FIBCD1 FKRP FMN1 FOXD4 GALNT8 GOLGA7B GPAA1 GPR135 H2BC18 HIC1 HNRNPH2 HSD17B4 IFRD1 IMPA1 INTS5 ITPKA JHY KCNK1 KCTD21 KPNA1 LRRC46 LRRIQ1 LURAP1 MFF MID2 MT1X MTG2 MYH14 NEK10 NEUROG1 NIBAN3 NPIPA9 NPIPB4 NPIPB9 NRDC OCIAD1 PARP10 PDF PEDS1 PEDS1-UBE2V1 PIGQ POP1 PPP1R16A PRKAG2 PUSL1 RAB1A RAPGEF3 RBP4 RCHY1 RIBC1 RNF123 RPL36A-HNRNPH2 SDSL SEPTIN1 SLC16A13 SLC25A18 SRP9 SRXN1 SSPN ST20-MTHFS ST6GALNAC2 ST6GALNAC4 SUMO1 TADA1 TAF7 TAGLN TCAIM TDG TEX22 TMED7-TICAM2 TMEM182 TMEM232 TMEM35B TNFRSF11B TPCN2 TPSG1 TSLIG3A WDPCP WDR91 WDR97 ZBTB20 ZDHHC6 ZNF214 ZNF33B ZNF45 ZNF709
Column: 41380_2022_1909_MOESM6_ESM.xlsx-within-group-Unnamed_23

Genes (130): ABCC6 ABTB1 ACAA1 ACOX2 AKR7A3 ALDH3B1 ANGPTL4 ANKRD36C ARPP19 ATG5 B3GALT6 B4GALT7 BORCS7 C1D C1GALT1C1 C1orf162 C6orf47 CALHM2 CCDC159 CCNC CCPG1 CCT8 CFAP54 CHAT CKLF COQ8A COX11 CSNK2A3 CTF1 CTRL CTSD DERL3 DEXI DPYD DR1 DYNC1LI1 ENTREP1 FADD FAM184A FAR2 FBXL6 FBXO25 FIBCD1 FKRP FMN1 FOXD4 GOLGA7B GPAA1 GPR135 H2BC18 HIC1 HNRNPH2 HSD17B4 IFRD1 IMPA1 INTS5 ITPKA JHY KCNA6 KCNK1 KCTD21 KPNA1 LRRC46 LRRIQ1 LURAP1 LY6G5B MFF MID2 MT1X MTG2 MYH14 NDST2 NEK10 NEUROG1 NIBAN3 NPIPA3 NPIPB3 NPIPB8 NRDC OCIAD1 PARP10 PDF PEDS1 PEDS1-UBE2V1 PIGQ POP1 PPP1R16A PRKAG2 PUSL1 RAB1A RAPGEF3 RBP4 RCHY1 RIBC1 RNF123 SDSL SLC16A13 SLC25A18 SRP9 SRXN1 SSPN ST20-MTHFS ST6GALNAC2 ST6GALNAC4 SUMO1 TADA1 TAF7 TAGLN TCAIM TDG TEX22 TMED7-TICAM2 TMEM182 TMEM232 TMEM35B TNFRSF11B TPCN2 TPSG1 TSLIG3A VPS4A WDPCP WDR91 WDR97 ZBTB20 ZDHHC6 ZFP91 ZNF214 ZNF33B ZNF45 ZNF709
Column: 41380_2022_1909_MOESM6_ESM.xlsx-within-group-Unnamed_24

Genes (838): ABCA13 ABCB6 ABCC6 ABTB3 ACAD10 ACADS ACSS3 ACTG2 ACVR1B ADAM12 ADAM19 ADAMTS1 ADAMTS14 ADAMTS4 ADAMTS5 ADAT2 ADCK2 ADCY3 ADCY7 ADCY8 ADD2 ADGRA2 ADGRD1 ADGRG1 ADGRV1 ADI1 AGAP6 AKAP10 AKIRIN1 AKR1C1 ALDOA ALG13 AMH ANGPTL2 ANKRA2 ANKRD54 ANKRD9 ANXA2 ANXA2R ANXA4 AOC3 APC2 APCDD1 AQP1 ARAP1 ARHGAP39 ARHGEF6 ARK2C ARMC9 ARMH3 ARSL ASCL1 ASPH ASPNAT ASTE1 ATP1A2 ATP2A1 ATP6V0C AXIN2 B3GALNT1 B4GALNT3 B4GALT1 BAALC BAIAP3 BCAP31 BCKDHB BCL6 BEX1 BGN BHLHE22 BHLHE40 BRME1 BSCL2 BTBD17 BTG2 C1QL4 C1QTNF3 C1orf216 C1orf226 C22orf23 C8orf88 CABP7 CACHD1 CALHM5 CAMK1D CAMK2D CAMSAP3 CAP2 CAPRIN2 CARS1 CASQ2 CBLN1 CCDC127 CCDC157 CCDC177 CCDC85C CCDC88C CCNB3 CCND3 CD248 CD83 CDH11 CDH2 CDH20 CDH3 CDK18 CDK8 CDKN2C CDO1 CDR2 CDYL CEMIP CEP44 CFAP184 CFAP57 CFL2 CHKA CHMP1A CHRD CHRNB1 CHRNB2 CHST6 CIBAR1 CILP CIMIP5 CIPC CLBA1 CLDN4 CLMN CLTCL1 CMTM7 CNKSR3 CNPY1 CNTLN COL12A1 COL14A1 COL15A1 COL16A1 COL1A1 COL1A2 COL22A1 COL3A1 COL5A1 COL5A2 COL6A2 COL6A3 CORO6 CORO7 COXFA4L2 CPNE1 CPNE5 CPXM1 CREB5 CRELD1 CRHR1 CRIP1 CSRP1 CSTPP1 CTDSPL CTSF CTSO CTXN1 CUEDC1 CUX2 CXCL12 CXCR4 CXXC1 CYB561 CYB561D1 CYB5D2 CYBA CYYR1 DAAM2 DCC DCN DDR1 DDX3Y DEPTOR DHX9 DIO3 DIS3L2 DISP3 DLC1 DLL3 DNAAF19 DNAJA1 DNAJC15 DPP6 DPYSL5 DRAXIN DRC4 DRC9 DSCAML1 DSP DTX3L DUSP1 DYNLL2 DYNLRB2 DYSF ECM1 EDNRA EFCC1 EFEMP2 EFHB EFNA1 EFNB3 EGLN3 EHBP1L1 EHD2 EIF2AK3 EIF2D ELK1 ELN EMILIN1 ENG ENO3 EOGT EPB41 EPB41L2 EPHB1 EPHB2 ERFE ETS2 EXOC3L1 EYA1 F2RL1 FABP5 FAHD2B FAM114A1 FAM13B FAM149A FAM161B FAM167A FAM174A FAM187A FBXO17 FBXW4 FCHO1 FERMT2 FGFR4 FHL2 FILIP1 FILIP1L FKBP9 FLNC FNDC10 FOXC1 FOXJ1 FOXN3 FOXO6 FOXRED2 FRA10AC1 FST FUCA1 FUT4 FXR1 GAL3ST1 GALC GALNT17 GALNT7 GAP43 GATA3 GCHFR GDAP1 GDF15 GFOD2 GFRA1 GLB1L2 GLI4 GLIPR2 GLMP GLT8D2 GNPDA1 GPD2 GPNMB GPX7 GRAMD2B GRB10 GREB1 GRK5 GRM1 GSDMB GSTK1 GSTM4 GSTZ1 GUCD1 H1-0 H3C14 H3C15 HACL1 HAS2 HCN4 HEY1 HIC2 HIF3A HM13 HNRNPM HOXD9 HPDL HPS1 HRC HRH3 HS6ST1 HS6ST2 HSD11B2 HSD17B12 HSFX1 HSPB1 HYLS1 IAH1 IER2 IER3 IFITM3 IFT22 IGF2 IGFBP3 IGFBP7 IGFBPL1 IL11RA IL13RA2 IL17RC ILDR2 IMPA2 IMPDH2 INA INF2 INKA2 INPP1 INSIG1 IP6K1 IQCK ISLR ISLR2 ITGA1 ITGA11 ITGA7 ITGAV ITM2A JAKMIP3 JDP2 KANK4 KATNBL1 KCNAB1 KCNC3 KCNIP1 KCNIP3 KCNJ6 KCNQ1 KCNQ2 KCTD1 KCTD17 KHDRBS1 KHDRBS3 KIF16B KIRREL2 KLF10 KLF8 KLHL13 KLHL26 KLLN KRT8 KYAT3 L1CAM L3HYPDH LAMA2 LAMA4 LAMB1 LAPTM4A LDB3 LEF1 LEPR LGALS1 LGALS8 LITAF LMX1B LONRF3 LOXL2 LRCH1 LRP2 LRRC10B LRRC4 LRRC4B LRRN1 LRWD1 LTBP1 LTBP2 LUM LY6H MAB21L2 MAMSTR MAOA MAOB MAP1LC3A MAP3K13 MAP6 MAPK10 MAPK15 MAPK8IP2 MARCKSL1 MBP MCAT MCC MDFI MELTF MET MFAP4 MGARP MIDEAS MLLT1 MMP14 MOB3A MPND MSX2 MUC12 MVP MXRA5 MXRA8 MYC MYH3 MYL9 MYO7A MYOM1 N4BP2L1 NAA40 NABP1 NBPF1 NBPF3 NCKAP5 NCOA5 NDRG4 NDUFAF7 NEDD9 NEK9 NEURL1B NEUROD2 NEUROD6 NFASC NFKBIZ NIBAN1 NLGN3 NME3 NME5 NMNAT2 NNMT NOD1 NOVA1 NOVA2 NOX4 NPM3 NPR2 NPTX1 NR1H3 NR2F1 NRBP2 NRIP2 NSMCE1 NTN1 NTN4 NTNG2 NTRK1 NUDT12 NUDT16 NUTM2D OLFML2A OLFML2B OLFML3 ORAI2 OSBPL10 OSBPL6 OTUD3 OXSM P3H2 P4HA1 P4HA2 PABIR2 PACSIN1 PADI2 PALD1 PAM PAN2 PANK2 PAPPA PARP9 PAX3 PAX5 PAX7 PAX8 PBX1 PCBD1 PCCA PCDH8 PCDHA10 PCDHB12 PCDHB15 PCDHB8 PCDHGA10 PCDHGB4 PCDHGC3 PDE6B PDGFA PDK1 PDLIM3 PDLIM4 PDZD4 PEG10 PENK PET117 PFKFB3 PGBD2 PGF PGGHG PGM5 PGRMC1 PHACTR4 PHC2 PHF21B PIGL PIP4K2A PIPOX PITPNM3 PKDCC PLA2G3 PLAT PLEKHA2 PLEKHA6 PLEKHG1 PLOD2 PLP2 PLPP1 PLPP5 PLXNA4 PLXNB1 PLXND1 PMF1-BGLAP PNMA2 PNMA8B PNPLA4 PODN POLG POP1 POPDC1 POR POSTN POU2F2 POU3F1 POU3F2 POU3F4 PPFIA4 PPP1R14A PPP1R3B PRELID3A PRELID3B PRICKLE1 PRKAG2 PRKD1 PRMT3 PRR13 PRRG3 PRRX1 PRSS16 PRTFDC1 PRXL2B PTCHD1 PTCHD4 PTGDS PTGR1 PTGR3 PTN PTP4A3 PTPMT1 PURG PWWP3B PXMP4 PXYLP1 PYGO2 RAB26 RAB34 RAB36 RAB9B RABL2B RALYL RAP1GAP RASSF3 RASSF4 RASSF8 RBM20 RBM24 RBM33 RBM4 RBM4B RBMS1 RBP1 RCCD1 RD3 RECK RECQL RELN RERE RGS10 RGS2 RHBDD2 RHBDF1 RHOB RIC1 RINL RMDN1 RNASEH2B RNASEL RND1 RNF19B RNF40 RNF43 RNF6 RPH3A RPH3AL RPL14 RPL21 RPRM RPS26 RPS6KA2 RPUSD4 RTN3 RUFY1 RWDD2B S100A10 S100A11 S100A16 S100A4 S100A6 S1PR3 SARS2 SCAND3 SCARB1 SCG5 SEMA3A SEPTIN4 SERPINB9 SERTAD3 SETD3 SETD7 SFMBT1 SFPQ SGCD SGIP1 SGSM3 SH3TC2 SHANK1 SHISA3 SHISA6 SIAH3 SIPA1L2 SLAIN1 SLC12A4 SLC16A3 SLC17A5 SLC25A26 SLC27A4 SLC2A1 SLC2A12 SLC35D2 SLC39A11 SLC3A2 SLC43A2 SLC6A15 SLC6A3 SLC7A11 SLFN13 SLITRK5 SMARCD2 SMG6 SMG7 SMOC2 SMPD3 SMYD4 SNTB2 SNTG1 SNX5 SP8 SPATA2L SPATA31H1 SPATA33 SPECC1L SPG21 SPIDR SRL SRRM4 SSBP3 SSPN ST6GALNAC4 STAC3 STARD13 STARD8 STAT5A STC1 STEAP2 STEAP3 STK17B STMN1 STMN3 SUSD1 SV2C SVIL SYBU SYN3 SYNPO SYS1 SYT11 SYT13 SYT3 SYT5 SYTL1 SYTL2 TACC1 TAF1D TAFA2 TAFA4 TAGLN2 TAMALIN TBX1 TCF4 TCF7 TCF7L2 TCTA TEF TENM2 TERF2 TEX261 TFAP2C TFPI TFPI2 TGFB1 TGFB2 TGFBI TGFBR3 THEMIS2 THNSL2 TLE2 TM6SF2 TMBIM1 TMEM121B TMEM132D TMEM150C TMEM164 TMEM168 TMEM39A TMEM54 TMEM87B TMEM91 TMLHE TMPRSS7 TMSB4Y TNFSF9 TNNI1 TOB1 TOLLIP TOX2 TP53BP2 TPCN1 TPD52 TPM2 TPPP TRAF5 TRAPPC6A TRHDE TRIM16 TRIM22 TRIM62 TRIM67 TRPC1 TSHZ3 TSLIG3A TSNARE1 TSPAN12 TSPYL2 TSPYL4 TTC12 TUSC1 UACA UBAP2L UBE2O UBTF UCP2 UNC5C USP18 UTRN UTY VANGL2 VEGFA VGF VGLL3 VSTM4 VTCN1 WARS1 WDR73 WIPF1 WIPI1 WLS WSCD1 XPNPEP3 ZBTB12 ZC3HAV1 ZCCHC24 ZDHHC4 ZFAND3 ZFHX2 ZFHX4 ZFP36L2 ZFP41 ZIC1 ZIC4 ZNF121 ZNF132 ZNF226 ZNF253 ZNF266 ZNF329 ZNF438 ZNF439 ZNF449 ZNF469 ZNF48 ZNF521 ZNF528 ZNF558 ZNF619 ZNF641 ZNF665 ZNF672 ZNF696 ZNF703 ZNF71 ZNF771 ZNF804A ZNF829 ZNF85 ZNF880 ZNRF3 ZXDC
Column: 41380_2022_1909_MOESM7_ESM.xlsx-across-group_untreated-Unnamed_1

Paper: PMC11078741 (part 1 of 4)
